Source: Rummagene, which extracts columns of genes from supplementary tables. Genes are given as human symbols even where the study used another organism, and not in the table's order.

Genes (7): CTSB CTSF FASN SLC2A8 SLC35A2 SPTB SYNE1
Column: sciadv.adi3105_sm.pdf-1-HSPA1_8

Paper: PMC10836729
